Paper: PMC8560696
Source: Rummagene, which extracts columns of genes from supplementary tables. Genes are given as human symbols even where the study used another organism, and not in the table's order.

Column: DataSheet2.XLSX-Fig_12-Fig_12A_B
Caption: Click here for additional data file
Genes (51): ACTR2, ACTR3B, ADAP1, ADAP2, AFG2A, BRF1, BRF2, DDX52, DNAJC6, GAK, GAPDH, GAPDHS, MOSPD1, MOSPD3, MYO1E, MYO1F, NEDD8, OASL, OSBPL3, PHGDH, PMPCB, RAB11A, RAB11B, RAB25, RABL2A, RABL2B, RALGPS2, RPS27A, SACM1L, SEC22A, SEC22B, SEC22C, SMAP1, SMAP2, SMO, STK35, STX11, STX19, STX1A, STX1B, STX2, STX3, STX4, TTI2, UBA52, UBB, UQCRC1, UQCRC2, VAPA, VAPB, XRN1

Column: DataSheet2.XLSX-Fig_12-Unnamed_1
Caption: Click here for additional data file
Genes (99): ANAPC1, ANKLE2, AQR, ARAP2, AREL1, ASXL2, ATP6V0A2, BIRC6, BRCA1, BRWD3, C1GALT1, CAPZA1, CASP10, CASP2, CBFB, CCNK, CDCA7L, CLINT1, CMTR2, CNOT9, CRLF3, CXorf38, DAPP1, ELF4, EML4, ERCC6L, FIGNL1, GATAD2A, GCN1, GNL3L, GPBP1L1, GTF3C3, HEATR1, HELLS, HUS1, ITPR3, ITSN2, KDM5A, KIF20B, KNTC1, LARP4B, LCOR, LINS1, LRIG2, MAPK1IP1L, MED6, MOB1A, MRE11, MTF2, MYO19, NOC3L, NOM1, NPAT, NUP160, NUP50, PAPOLG, PARP12, PATL1, PRKX, PRPF40A, PRR14L, PTBP1, PTBP3, QTRT2, RALA, RBM15, RC3H2, RCC2, REST, RFWD3, RHBDF2, RNF44, RREB1, SCAF11, SF3B3, SH3BP1, SOCS4, SRSF10, SRSF2, STK4, TCF20, TET3, TMEM170A, TMOD3, TOPBP1, TRAPPC10, TTF2, VTI1A, WDR36, WDR43, ZC3HAV1L, ZDHHC5, ZMYM1, ZNF121, ZNF207, ZNF26, ZNF267, ZNF490, ZNF551
